Source: Rummagene, which extracts columns of genes from supplementary tables. Genes are given as human symbols even where the study used another organism, and not in the table's order.

Genes (1157): APC SLC7A1 DRAXIN EML1 LAMTOR4 MSH6 BCL11B MTUS1 RABL2B RCOR2 SYVN1 JAK1 RPL23 MRPS6 DOK6 NCOR1 CXXC5 ABHD14A ST6GAL2 LENG8 HPRT1 VAMP2 CCND2 WDTC1 MORF4L2 RBM14 MIER1 SYNE2 PSMB1 PIP4P1 ADGRB2 KMT2E CDCA7L TTR FRYL PKIA POLE3 NEUROG2 POLR2K CCDC107 DENND1A FDFT1 SDK2 VHL ASH1L DMAC1 ECHDC1 EMX1 ELAVL3 ABRACL CRYAB PAFAH1B1 SYT4 SLC5A3 SGIP1 XIAP FUNDC1 YPEL1 PRKCSH CDH7 RCN1 NLN RWDD1 ABCA2 ARGLU1 TMCO1 PGRMC1 TRIT1 EIF1AX PHLDA3 MAPKAPK2 ING2 PPP5C MASP1 NDUFA5 PCBP4 ARF1 MT-ND4L CYCS ACSL4 MIF DOC2B RAB1B SCAF11 TRMT9B DCTN3 PRRT2 COQ9 ANKRD12 CEP170 ZMYM2 N4BP1 SLC25A1 CALU TPRKB CLNS1A HNRNPA0 ZNF195 CEP85L CASK HGSNAT RBBP7 C1orf21 LONRF2 KIF3B AKAP12 MAP2 LMO4 FGF13 MED10 PICALM DYRK1B DCHS1 NDUFB10 SPAG9 MT-ND6 SLC1A4 ATP1A1 EMX2 RANBP1 PFDN4 ELAVL4 RSPRY1 TCP1 FRMD4B RRP1B TSPAN5 SDCBP NCKAP5 ATP5PB TTC14 SPNS1 RAN SHTN1 ZFP36L1 KCNG1 RNF19A LIN7A TAF7 PLXNA2 RCOR1 PPP2R5C ARHGEF9 MANBAL SNRPD2 MT-ND3 GMPR2 CCT7 PNRC1 ISLR2 NREP ACVR2A PCDH9 ASCL1 ATP6V1D PSMB5 ZNF821 MYL6B PDXDC1 DNAJB9 PRPF6 TST PITPNC1 SH3BGRL3 OLFM2 PLEKHM2 GOLGA2 CCDC90B NSD3 ZEB2 KAZN IER5 PLK2 SELENOM MRPS18B ATRX PAF1 CAMK1D ATP5F1A MEIS2 FNBP1L NPTN GRIN2B FLOT1 APLP1 PBX1 C1QTNF4 CCDC50 GLO1 POMT1 ANKIB1 SMURF2 HSPA1A GRIA3 DDX18 PRDM2 FDPS NDUFB2 PFN2 GLCCI1 ITSN1 SSRP1 MTMR1 ZNF302 RCN2 PSMC5 SRGAP1 PRKAR2B RIC3 CHD3 S100A6 WBP1L CAPRIN1 VPS13C CD81 OARD1 EIF2S3 CEBPZ NME1 BEX4 COL6A1 SCAMP5 EIF5 PTPRO DTD1 ELAC2 WNT7A JUND NRXN1 NPB PKN2 PPIB NPTX1 HNRNPM SLC38A10 ANAPC15 SLC22A17 DDX1 CALM3 SOX11 NDUFB1 NOP56 FIS1 RASL11B RBM28 TOP2B OLFM1 HYCC1 VIM FASN MRPS34 CUTA MAGEH1 GCN1 CD63 CTNND2 TMEM123 COX20 STT3B PTBP3 GAK CASC3 PTPRA FHL1 DIP2A CERS6 CACNB3 PCDH17 KMT2C LUC7L3 RPL27A MAF1 RPL37A SLC3A2 TCERG1 THRA CST3 MT-CO3 ALKBH5 ITPK1 LLPH TUBB4B TXN2 SOX4 CNN3 SMAD9 TUSC3 ARF3 NDUFA13 MDH1 MGAT5 TMSB10 CELF4 PPP1CB B3GAT3 HM13 BACH2 ZNF462 GMNN SFRP1 MEF2C MND1 POU2F2 KIDINS220 PPFIA4 CNIH2 NSD2 AUTS2 PRMT1 USP9X JMJD1C PGK1 NSRP1 BNIP3 SSR4 TXN WDR54 B2M CIAO2B GTF2A2 ALKBH7 CPNE2 PSMD8 SMIM8 HMGB1 AKR1A1 ZNF217 OLA1 DUSP8 ACAA1 SLIRP RAI14 LIG1 EIF4EBP2 CADM1 GLG1 RAB3B RPS23 TMEM35A FBL GNG5 HDGFL3 TCEAL3 TDG SCAMP1 MED13L IGSF3 CYSTM1 SCD UQCRC2 RAP1GAP POLD2 GATC KDM6B C15orf61 UBE2V2 LMAN2 GUCY1A1 RBFOX2 RPL21 MAGED1 RPS19BP1 MSH2 EIF4G3 LSM7 CUX1 GOLGA4 EPC1 PDHA1 CLU LRRN3 COA3 AP2A2 GALK1 SLC25A6 UBE2Z U2SURP HNRNPU ZBED5 TMSB15A SEC61G BLCAP CXCR4 AURKAIP1 TSPO PPP2R2B HPCA SAV1 H4C3 ZFP36L2 RTL8C BTF3 ATP5MK RNF139 LTBP4 GSTP1 RPL13A CAND1 UFM1 EIF3D FADS1 PHIP ZNF714 RPS26 TMEM208 LAPTM4B UBC LIG3 DAD1 C11orf96 ATF5 HNRNPDL BCL2L1 PRRC2B GNAL STK40 CHCHD2 SRP54 RBIS ENDOG POLR3K MAP1LC3A CNOT6L C8orf82 NSA2 SERP1 LMO3 MTHFD1 PLD3 NME4 COX7B CHMP2B PCBP1 ARL4D PIN1 CACNA1H ZNF385A KLC2 FMNL2 MYT1L PCSK1N PAIP2 TAF1D MRPS33 ARMH4 HMGN1 DBP COL5A1 C11orf58 CCNB1IP1 XRCC5 USF3 NASP MGST3 DIDO1 SMIM26 PREPL COPS9 GAP43 SEC13 EBP MAGEF1 ZBTB18 RPS17 PIH1D1 CENPT RFX3 MT-ND4 ASAH1 TOB1 SYAP1 AKR1B1 PSMC3IP SCO1 TPR ATXN7L3B CKAP2 CIBAR1 CROT GUK1 SRGAP2B GRHPR SORT1 SORBS2 UBE3A PPP2R3B NELL2 FEM1B UBE2J1 MPST RNF213 MFHAS1 UQCRFS1 SELENOW SEC61A1 ADGRG1 NBEA CCT3 HACD3 SEMA3A EIF2S2 RNH1 ACTR6 GPC4 MCAM P4HB SARAF NRCAM ID1 MYEF2 CALR CELF2 IFT43 BRI3 PUF60 PSMD1 ISOC2 CLPP PAK2 KIF5A CMSS1 KHDRBS1 ANAPC13 LIMCH1 STMN4 MT-CO2 VMP1 SEC31A PBRM1 THRAP3 COPE FXYD6 REV3L GOLGB1 MIB1 HP1BP3 AP3S1 CCDC82 SSBP2 ECEL1 DDX17 MSL3 CRELD2 RPS11 AKT3 ENY2 MT-CYB PDRG1 ECHS1 EPM2AIP1 GSTO1 COX14 CDT1 TMEM256 CRISPLD1 ATP6V1G2 PPP2CB PCP4 EZR HNRNPA2B1 NEUROD6 LAMTOR5 GCSH MAP4K5 TMSB4X ARL4C NOTCH1 SLC2A3 IDI1 COPB1 ARK2C KMT5A KLHL18 OAZ1 TMEM231 CLTC CSNK1A1 SH3GL2 DDIT4 SLC29A4 NDUFV1 BICD1 BSG BRD2 CTTNBP2 SPRING1 ARHGDIG PDCL TMEM258 MRPL55 BCAP29 NSD1 STMP1 EIF3M NDN CHCHD6 PCLO ARL2 SUCLG1 MRPL14 GINS2 ASPSCR1 MCM3 CHD7 CHEK1 SPAST LMO7 IFNGR2 MSMO1 MAP1A HIP1R NR2F1 CHST11 ANKRD11 COTL1 TIMM50 RNF187 GAREM1 NDFIP1 PRDX1 RPS4X RNF126 TMEM14C MAP2K2 PDPR CDYL ATP6AP2 CD99 SCARB2 SLA SRSF4 PIP5K1B OSBPL6 EIF3E MRPL18 MT-ND2 TNRC6B HINT3 HNRNPH1 BPTF DBI TMEM132A OCIAD2 PDIA3 TNRC6C RBP1 RPS20 AP1B1 NFIB NUCLEOLIN CORO2B GAR1 COL4A6 GPM6B PGAP1 SFPQ EIF2A HMGN3 FZD3 BRD7 CNBP MRPL41 NAA38 GTF3C3 APCDD1 TAF6 NUDT3 ACTR10 MACF1 EIF3H RSL1D1 TTF1 TRIM56 GUCY1B1 CKS2 SOX5 R3HDM1 RPS29 ROMO1 MID1 CEP15 SESN3 COPB2 CUL3 FKBP1A C9orf78 NCS1 TNIK ATP1A2 HMGA2 KIF3A NCALD ACBD6 LRRC7 NDUFB9 DDX3X SLAIN1 EPB41L1 IGFBP5 NDUFS6 LRRN1 PRKAB2 ACTB ZFHX4 SCN8A CDC42 XRN2 RPL36AL TECR XPR1 LBH DDB1 CAMTA1 TANC2 KHDRBS3 ATAT1 DPYSL3 DDR1 GPM6A APBB2 FABP7 HES6 SPRY1 AQP1 NCAN CMC2 ARID4B ANKRD36C RPS27L P4HA1 POU3F3 ZNF791 GSE1 CRELD1 SERBP1 BEX2 ZNF704 MAGOH KLHL5 AP1S2 PSD3 ACLY DGKD CARHSP1 PSME4 TMEM160 GNAI1 LITAF HAGHL THY1 MCM7 NEDD8 PHPT1 BLVRA NLGN4X HDIP1 ARPC5 SEMA6C CSRP2 FEZF2 PUM1 CSRNP3 PHB1 MYO6 USP11 ZNF638 TCEAL8 PAK3 ATP6V0E2 APMAP RHOBTB3 RCAN1 HNRNPA1 ARPP21 B3GAT1 SKI MDK DNAJC15 TUBB2A PAK1IP1 AFAP1 NPTXR MT-ND1 ATP5ME LSM6 ANKRD17 PIK3R1 ENO1 ROBO1 TTYH1 POMP OGFRL1 RAP1B POLE4 YWHAB TNPO1 CYC1 UBE2S CENPQ PAK5 WNK3 GNB2 PPP3CA INPP5F IER2 PRMT2 IQGAP2 WNK2 PEA15 MVD BID PSMD10 AMER2 SERINC1 EDF1 TSLIG3B EDIL3 SF3B2 SCRN1 APP SRSF11 CADM2 GMPS DGKE UBE2W TMEM11 IL6ST NCK2 NDUFA12 G3BP1 LMBRD2 MED17 CCNH PRDX5 DPY30 MATCAP1 GHITM ZNHIT1 MZT2A DLK1 SLC8A1 PRELID3B GABRB3 HIVEP2 NRIP1 MAP3K13 YY1 ACER3 ACAT2 PTGFRN SRSF5 RPL23A DACH1 TCEAL9 HMGB3 LTBP1 LPL AFDN GDAP1L1 KRT10 NUFIP1 MAP6 BEX3 RBM6 CAMSAP2 CCND1 EHBP1 NEDD4L PTN TIMM10 PTBP2 RPL31 TOLLIP CLMP GPX4 PRSS23 ENO2 SMARCA1 EHMT2 LAMTOR2 NUP107 IFT25 SIN3A HDLBP GAD1 STAG2 NDUFS4 LDHA HMGCR TCEAL7 MRPL57 RORB TRIM2 SRRM4 STMN3 NDUFAF3 LRP4 BRD3 ANAPC11 RUSC2 MAGED2 TLCD3B SOD1 UQCRQ KLHL28 MRPS26 IRF2BP2 HSPA4L SPIRE1 PRDM8 INA SERPINB6 SQLE ZNF37A QTMAN MAP9 GABRB2 ARPC5L INAFM1 SEC62 MYO5A SEMA3F PAX6 SLC35E2B EEF1A2 AFF3 NFIX GSTM3 MFF DTX3 KATNBL1 RNF150 ARPC3 TMEM147 TSC22D1 NAP1L1 BRD10 TLK2 DNPEP NOL4 NKTR LAMP2 HMGCS1 RBM8A MN1 LEF1 FAT3 HEY1 SNAP25 ATP6V1G1 GRIA2 NAV3 BBIP1 SRPK2 FOXRED1 SELENOS TNFRSF10B SPTAN1 KIF5C DCTN6 CYB5A EIF4A1 ETHE1 SNX3 KIF21A CCDC93 SMS BRCA1 B3GAT2 PNKD VPS28 AASDHPPT CHD9 TUBA1B MT-ND5 TBC1D7 EFNB2 LRRC4B PDE1A DDX46 CPE NDUFA10 NUDC RAB11FIP2 ISYNA1 GPANK1 DCC GPSM1 SPTBN1 SCD5 GADD45GIP1 KDM5B DCAF13 NTRK3 BLOC1S1 DDX49 SMARCA2 RHEB RPS16 CACNA1A WBP2 EPHA4 ZCCHC17 PPM1G SUGP2 CAMK2N1 NAV2 PSIP1 LARP6 CACNG4 ODC1 RAB6B BMPR2 PSMA4 R3HDM2 COX5A PLAGL1 ATXN10 RTF1 MXD4 RAC3 SCG5 SYT1 TCF25 BOC RBM33 PRKAR2A MIGA1 RALGAPA1 DCX ETFB MRPL17 FAM171B RBM25 TERF1 CALB2 PRDX4 NAP1L3 STOML2 SSTR2 SSX2IP ELAVL2 AHCYL1 TMEM126A DNPH1 NRDC INTU IER3 HDDC2 BTG1 NANS FAAP20 NFX1 BOD1L1 RBFOX3 RPA3 NDUFB7 ZYG11B ARID4A CALY CFAP298 FABP5 DAAM1 SERF2 CTDNEP1 TFG OSBPL8 CTIF CENPW AKAP11 TOP1 RPS2 NETO2 NDRG1 NSMF PEX10 NHSL1 YBEY NOP10 TP53I11 RAP2A KLF7 NFIA LRRC57 RBCK1 PKM POP7 VCAN AP2M1 COMMD6 ASCC3 EIF1B ZNF264 TAGLN2 NDUFS8 PNN LARS1 UBE2H MBD1 SCAND1 ANXA2 SLIT1 TSPAN3 MLLT3 BRINP1 NRAS ERC1 ARL6IP5 NDUFB4 POLR2C CAP2 PIK3C2A CNTNAP2 DESI2 CRMP1 CSTB PHGDH DOP1B SRP72 KDELR1 B3GNT2 COX8A SLC41A3 GABRG2 PNRC2 AMFR PHF6 BDP1 PALMD LHX2 BLOC1S2 SACS EMC4 IMP3 NOP53 CENPM CA9 YIF1A NUDT4 TRAM2 MRPL33 TWF1 NFIC MAP4K4 MRPL52 ASPM COL9A3 CAMKK2 SLC25A37 ELF2 COMMD2 ARF4 CENPV PPP1R1A TCIM TUT4 MT-ATP6
Column: 41380_2022_1822_MOESM11_ESM.xlsx-Sheet1-Unnamed_1
Caption: ASD organoids with that in the healthy normal organoids and identified a total of **11**  Supplementary Table 11

Genes (1146): PRKAB2 SEMA3A UBC ZNF264 BSG LIG1 PSMB1 DDB1 EMX1 KIF3A UQCRQ TNRC6C DCAF13 ATRX ACAA1 KCNG1 FZD3 PRKAR2B PCLO MCM3 SMURF2 MAP6 SCO1 THY1 NDUFV1 GPSM1 RNH1 CORO2B TOLLIP VCAN LMBRD2 RAN PSMC5 RRP1B SKI POLE3 ITSN1 COX14 PAX6 SIN3A POLE4 DAD1 TMEM258 MAF1 NEUROG2 CEP170 CALB2 ANKRD12 CSRNP3 COA3 TAGLN2 PRRT2 DBP FABP7 ACLY CA9 COX5A XRCC5 FAAP20 ARID4B NKTR TAF7 C1QTNF4 SUGP2 GAK TCP1 SLC22A17 STT3B CDCA7L SLC7A1 MRPS26 TMSB15A SFPQ CXCR4 KMT5A DIDO1 MSMO1 TAF1D CCDC90B AP2M1 SYT1 GAP43 DDR1 HDLBP ATXN10 CAMK2N1 STOML2 DTD1 CIBAR1 NCKAP5 ADGRG1 RBCK1 DAAM1 KMT2E COL4A6 BCAP29 BEX4 SACS STAG2 RHOBTB3 NDUFB10 YPEL1 GPM6B TCEAL8 PKM FGF13 INTU MED10 CALR RNF19A CD81 EIF3E WNK2 MBD1 SEC31A PSMB5 NDUFB7 TTF1 DNPEP MANBAL ACTR10 NSMF BNIP3 ASPSCR1 SLC25A37 GDAP1L1 SESN3 UBE2V2 ZBTB18 TWF1 ATF5 MTUS1 FUNDC1 ZNF462 PSMD8 CALY SUCLG1 CELF4 LRP4 MAP2K2 RBM28 PAF1 AMFR EHBP1 NOP53 AMER2 WNK3 CD99 BDP1 AKAP11 AURKAIP1 AKR1B1 GUCY1A1 CALU KHDRBS1 C15orf61 SLC2A3 RPS20 WBP1L MYL6B BRD2 PCSK1N DACH1 ACER3 ID1 NUDT4 ABCA2 SLC3A2 IFT43 DIP2A TMEM132A PCBP1 INPP5F GPX4 DCHS1 LSM6 POMT1 CCDC82 GADD45GIP1 EPM2AIP1 LPL TIMM10 SRRM4 MYO5A BCL2L1 DCX ALKBH7 DLK1 BEX3 SLC29A4 TRMT9B PGRMC1 HNRNPA2B1 ECEL1 SLC35E2B PDE1A RALGAPA1 COL5A1 ACTR6 ISOC2 ACVR2A LAMP2 APC MTMR1 TMEM160 FEZF2 ACSL4 RAB3B AKAP12 NLGN4X CAMKK2 RPL37A NDUFAF3 PRMT1 ATP1A2 CADM1 PUF60 ARPC3 CRELD2 NAP1L3 JAK1 PPP1R1A MAGOH TCIM G3BP1 RAP1B RIC3 PDIA3 NSD2 LRRC7 OSBPL6 VHL NOTCH1 OARD1 RTL8C CKS2 MAP9 NDUFA5 UBE2H EIF4EBP2 RBM6 NELL2 FOXRED1 ING2 PAK3 GABRB2 SPTAN1 TECR GRIN2B MIGA1 DDX1 TTR COPB2 NEDD8 CFAP298 GCN1 SRP72 NDRG1 MIB1 OSBPL8 FIS1 EIF3H GRIA3 TRAM2 ASAH1 DOC2B NEUROD6 NAA38 PAK2 REV3L PUM1 ARF1 TSC22D1 CHD3 CSRP2 CTTNBP2 CHST11 TMEM208 RPL36AL SYAP1 COX8A RPS26 CLNS1A ZYG11B ASCC3 MZT2A RAP2A SPAG9 COQ9 GLG1 BRD7 SCD5 SYVN1 CENPM PKN2 SCRN1 P4HA1 XPR1 LIMCH1 CYSTM1 ARPC5 GSTO1 ADGRB2 UBE3A NFX1 SDK2 NRIP1 ATP5F1A MYEF2 SPNS1 UBE2W CRMP1 ATP6AP2 ZFP36L1 ARL2 GOLGA2 BRD3 FAM171B AKR1A1 YWHAB BOD1L1 NCS1 PICALM RCN1 PIH1D1 POLR2K NSA2 PHPT1 GTF2A2 TMEM35A RPS27L KLHL5 NHSL1 APCDD1 NPTN MRPL57 OLFM1 GALK1 TAF6 BLVRA NTRK3 DOK6 CLTC LDHA NUFIP1 PSD3 GABRB3 DDX46 KHDRBS3 FEM1B SELENOW RPS11 EIF2S3 TRIT1 CDH7 RBFOX2 RAP1GAP EEF1A2 FMNL2 SORT1 PFDN4 ACTB EPB41L1 XIAP PNRC1 PTGFRN TSPAN5 HMGCR CENPW RPS2 MYO6 RUSC2 SEMA6C APMAP KIF5C TCF25 KATNBL1 EMC4 MFHAS1 AP1B1 PHF6 BOC SSR4 EIF2S2 GHITM RSL1D1 MCM7 FDPS LUC7L3 AHCYL1 POLR3K JMJD1C CAPRIN1 AP3S1 RBM25 APP RORB RANBP1 SLC41A3 DRAXIN CMC2 ANKRD17 SCN8A ZBED5 ATP6V1G1 NAV2 CRYAB SPIRE1 IMP3 MIER1 CERS6 NREP KLC2 CD63 SELENOM PLEKHM2 MSL3 NCALD MAPKAPK2 MTHFD1 PLK2 ERC1 NUP107 MAGEH1 PIP5K1B NBEA PIK3C2A PAK5 HYCC1 MND1 PDRG1 SARAF HPRT1 WNT7A KLHL18 FKBP1A TMEM147 SPAST NME4 VPS28 PHIP PPP2R3B JUND SRSF11 RAB11FIP2 CENPQ KLF7 PSIP1 ZNF791 NSD3 NDUFS4 PPM1G EIF1B CACNG4 IGSF3 STMP1 SCAND1 MRPS6 RPL23 HDDC2 SERP1 ELAVL3 DDX18 KDELR1 EPC1 CTNND2 CCDC93 EMX2 SFRP1 RNF139 R3HDM2 EHMT2 PSMD1 CEP15 ZMYM2 AFF3 ZZZ3 ATP1A1 POU2F2 LEF1 ANXA2 ASCL1 RFX3 SSBP2 RPA3 NDUFA13 PSME4 LAPTM4B KIDINS220 GSE1 BID OGFRL1 NPTX1 CAMTA1 LTBP1 MATCAP1 LIG3 GOLGA4 PPP5C MAP3K13 NUDC ZNF37A ETFB CCT3 SLC38A10 MDK ACBD6 FDFT1 NDUFA10 DTX3 SYNE2 MXD4 HACD3 SOD1 SSTR2 ROMO1 CXXC5 S100A6 MAP4K5 RPS19BP1 IFNGR2 PCDH17 NSD1 RBBP7 GRHPR DDIT4 SRSF5 MGAT5 PRKCSH ANKIB1 PAFAH1B1 SLC8A1 ARF4 PPIB MACF1 CDYL ARHGEF9 TMEM123 PRMT2 PRDM8 CCNH CCND1 NEDD4L LHX2 CPE ARID4A MRPL33 ARHGDIG TSPAN3 PRDM2 RPL21 DYRK1B TMEM11 CMSS1 GPANK1 RCOR2 LTBP4 SNX3 RCN2 HNRNPA0 PIK3R1 BRD10 DGKD BRCA1 PTPRO BACH2 IQGAP2 TPR CASK B2M CNIH2 MRPL52 RBM33 PRDX4 USP11 SCARB2 CRISPLD1 TP53I11 PDPR HNRNPDL IFT25 PBRM1 PNKD CKAP2 U2SURP RNF187 KIF5A RPS23 TMEM126A PRDX5 LAMTOR2 CARHSP1 FADS1 SLAIN1 SMAD9 TMSB4X RBM14 MPST TSPO IGFBP5 VPS13C TERF1 FRMD4B SOX11 PSMD10 CAMK1D GAR1 AQP1 NLN LARP6 TLK2 COL6A1 NCAN CAND1 DUSP8 COPB1 SERF2 CNN3 CEP85L PNRC2 LMO4 RNF126 ARL4C BTG1 RPS16 TCEAL9 KRT10 TUT4 BLOC1S2 RPS17 RBM8A GMPS BBIP1 SCAMP5 OCIAD2 COMMD2 VIM EIF4G3 SGIP1 ARL4D SCAMP1 B3GAT3 ECHDC1 AUTS2 ZNF638 B3GNT2 EDIL3 DGKE ENY2 SLC25A6 ECHS1 NAP1L1 ARPC5L ALKBH5 PCBP4 ELAVL2 OLA1 EPHA4 VAMP2 TANC2 ASPM TSLIG3B CUL3 SLIT1 CTDNEP1 HSPA1A PKIA COL9A3 HIP1R RNF213 HDIP1 MIF MEIS2 SDCBP CSTB SORBS2 MAP1LC3A TPRKB CASC3 GSTM3 SPRY1 TCERG1 SEMA3F SF3B2 CADM2 MID1 HES6 NR2F1 PFN2 GINS2 DOP1B CHD9 MED13L AFDN NFIC MED17 CPNE2 SOX5 TLCD3B LRRN3 SERINC1 MGST3 PTBP3 GOLGB1 CLU CCND2 SCG5 PHB1 DBI ENO2 PREPL RTF1 ASH1L B3GAT2 TUBB2A IER5 TFG UFM1 LAMTOR5 TOP1 RSPRY1 GNG5 SERBP1 ARL6IP5 RHEB KDM5B CNOT6L RAB1B ETHE1 KMT2C PIN1 NDUFB2 HEY1 CACNA1H NOP10 DCTN3 DDX49 PPP2R2B COMMD6 TTYH1 KIF3B BRINP1 BRI3 MAGED2 ATP6V1D GAREM1 SEC61A1 ATP5ME MAP2 UBE2Z DCTN6 COX20 TIMM50 INAFM1 BLOC1S1 SNAP25 PDHA1 NDUFB1 HDGFL3 NFIB BTF3 CYB5A FHL1 CNBP PALMD B3GAT1 SLC25A1 TNRC6B EBP PHLDA3 CHEK1 ATAT1 HSPA4L HIVEP2 TOP2B LBH HNRNPM KLHL28 CLMP PSMC3IP ENO1 RAB6B PGK1 LONRF2 IDI1 EIF3D IRF2BP2 ATXN7L3B MRPL41 BLCAP CALM3 HMGCS1 CLPP ITPK1 BCL11B SNRPD2 DDX3X MVD HMGN1 PTBP2 CYC1 ANAPC15 ATP6V0E2 ROBO1 CCDC107 SEC61G NDUFB4 LENG8 ZNF821 C11orf58 PLAGL1 YY1 TMCO1 FASN CDT1 CRELD1 LITAF SSRP1 PITPNC1 HMGN3 RCAN1 SELENOS MSH2 HM13 TUBA1B PPP1CB MRPL18 EIF2A AP2A2 PDCL SRPK2 COPE LRRN1 TNPO1 LARS1 ISYNA1 CCDC50 VMP1 COX7B SH3GL2 HMGB3 MN1 ZNF385A GPM6A MLLT3 YBEY GUCY1B1 GTF3C3 TDG RABL2B POLR2C RAI14 NASP KIF21A EIF3M DDX17 AFAP1 CDC42 SMARCA1 NAV3 FXYD6 ARGLU1 TOB1 HGSNAT PRDX1 CENPV QTMAN PTN GLCCI1 CHMP2B CYCS GCSH NETO2 NDUFS8 THRAP3 FBL FABP5 MSH6 RWDD1 NFIX SPRING1 NDUFA12 AASDHPPT SERPINB6 OLFM2 APLP1 NRAS MAP1A ZCCHC17 EIF4A1 GRIA2 NPB CEBPZ SCAF11 PAK1IP1 USP9X SMIM26 TTC14 THRA TNIK CHD7 CUX1 NSRP1 APBB2 CHCHD6 GABRG2 ANKRD11 NRDC AP1S2 CENPT ZNHIT1 CHCHD2 CELF2 ARPP21 DENND1A TRIM56 ZNF704 WDTC1 TXN ST6GAL2 BMPR2 ANKRD36C SHTN1 LSM7 ELAVL4 ZEB2 PAIP2 MAP4K4 MRPL55 MDH1 GNAL STMN3 IL6ST UBE2S MRPL14 PLD3 NDUFS6 SRGAP1 POU3F3 PIP4P1 MRPS33 PCDH9 PLXNA2 HINT3 UBE2J1 C8orf82 PGAP1 POLD2 LIN7A DESI2 PNN SEC13 EDF1 ARMH4 GMNN HMGB1 UQCRFS1 IER2 SLC1A4 ZNF714 FAT3 NFIA KAZN SRSF4 POLR2J3 NDN GMPR2 LAMTOR4 ZFHX4 ARF3 C9orf78 TUBB4B USF3 MRPL17 NUCLEOLIN ZNF217 HNRNPH1 MFF NCK2 SEC62 HMGA2 TMEM256 C11orf96 ZNF302 BPTF ENDOG NRCAM PTPRA PRSS23 MAGEF1 COTL1 GSTP1 ATP6V1G2 EIF1AX LRRC4B BEX2 GATC LMO7 SQLE ABRACL CTIF EML1 MCAM STMN4 HP1BP3 RAC3 TMEM231 SLC5A3 R3HDM1 SMIM8 PPFIA4 RBFOX3 CIAO2B FRYL CACNA1A RASL11B AKT3 BICD1 RPS29 SMARCA2 CUTA LRRC57 YIF1A ATP5PB EFNB2 RPL27A GLO1 SLA CROT CNTNAP2 SYT4 PBX1 LLPH CAP2 COPS9 ACAT2 POP7 FLOT1 WBP2 TUSC3 NUDT3 SAV1 C1orf21 DMAC1 ISLR2 PCP4 POMP NPTXR SCD ARK2C GUK1 ANAPC11 STK40 NME1 TCEAL7 RBP1 P4HB HNRNPA1 PPP2CB NOP56 HNRNPU LMAN2 MRPS18B ODC1 RPL23A SH3BGRL3 PPP2R5C ELF2 DNAJB9 TCEAL3 CCT7 MAGED1 ZFP36L2 SSX2IP CACNB3 HAGHL NDUFB9 NDFIP1 EZR CSNK1A1 KDM6B ABHD14A MYT1L MORF4L2 MRPS34 SRP54 WDR54 LMO3 XRN2 ANAPC13 H4C3 EIF5 GNAI1 DPY30 PPP3CA RBIS FNBP1L UQCRC2 SLIRP DCC HPCA CCNB1IP1 TMEM14C TRIM2 IER3 OAZ1 CAMSAP2 SOX4 DPYSL3 TXN2 NOL4 RPL13A RPL31 ELAC2 PEA15 ZNF195 GAD1 RPS4X SMS NCOR1 PRKAR2A INA NANS NRXN1 SPTBN1 PSMA4 TST PHGDH DNAJC15 SRGAP2B MEF2C GNB2 TNFRSF10B RNF150 N4BP1 TMSB10 PDXDC1 ATP5MK RCOR1 GPC4 CST3 PEX10 DNPH1 PRPF6 PRELID3B MASP1
Column: 41380_2022_1822_MOESM11_ESM.xlsx-Sheet1-Unnamed_2
Caption: ASD organoids with that in the healthy normal organoids and identified a total of **11**  Supplementary Table 11

Paper: PMC9908544
